Gene lists read by software from the paper's tables and supplementary files (Rummagene). Names were converted to human gene symbols, whatever the organism studied; row order is not kept.

Genes (1645): AAGAB AASDHPPT ABCA8 ABCC10 ABCC3 ABHD13 ABHD14B ABHD6 ABI3BP ABLIM1 ACADS ACAT1 ACBD7 ACO1 ACOT1 ACOT7 ACOX2 ACP3 ACSS1 ACSS3 ACTA2 ACTG1 ACTMAP ACTN2 ADAMTSL5 ADH1B ADH5 ADI1 ADO AFAP1 AFG1L AFM AGA AGMAT AGPAT3 AGTRAP AHCYL2 AIF1 AIMP2 AK1 AK2 AK4 AKAP8 AKAP8L AKR1C3 AKR7A2 AKT3 AKTIP ALAD ALDH18A1 ALDH1A1 ALDH3A2 ALDH6A1 ALDH9A1 ALG12 ALG3 ALG6 ALG8 ALG9 ALOX5 ALOX5AP ALPP ALS2CL AMACR AMPH AMT ANAPC13 ANGEL2 ANGPTL4 ANGPTL6 ANK2 ANKRD22 ANKRD27 ANKS6 ANPEP ANXA1 ANXA6 ANXA8L1 AOC1 AOC3 AOX1 APH1A APMAP APOA2 APOBEC3B APOBEC3G APOL2 AQP1 ARAP3 ARB2A ARFGAP1 ARHGAP10 ARHGAP30 ARHGAP31 ARHGAP39 ARHGAP4 ARHGAP6 ARID1B ARMCX1 ARPC1A ARPC4 ARRB1 ARSD ARSL ARVCF ASF1B ASPN ASS1 ATAD2 ATAD3B ATAT1 ATE1 ATF7 ATG12 ATG9A ATL2 ATP11C ATP1B3 ATP5MJ ATP6AP1 ATP6V1B1 AUH AVEN B2M B3GLCT B3GNT2 B3GNT3 BAK1 BAX BAZ1A BBLN BBS1 BBS2 BBS4 BBX BCAR3 BCAT1 BCHE BCKDK BCL2 BCL2L1 BCL3 BCL9 BDH2 BET1 BNC2 BOD1L1 BOK BOLA2B BPHL BPIFA1 BRD1 BRD7 BRMS1 BSCL2 BTD BTN3A2 BUB1B BUD13 BUD23 BZW1 BZW2 C12orf57 C14orf119 C1QA C1QB C1QBP C1QTNF7 C1orf122 C1orf198 C2CD2 C2orf76 C5AR1 C5orf15 C5orf22 C7orf25 C9orf78 CACNA2D1 CALD1 CALHM5 CALHM6 CAMP CAND1 CAP2 CAPN5 CARD19 CARD9 CASP10 CASP14 CASP7 CASP8 CASTOR2 CAV1 CAVIN1 CAVIN2 CAVIN3 CBFB CBS CCDC6 CCDC85C CCDC97 CCL21 CCN1 CCNB1 CCR1 CD163 CD248 CD320 CD36 CD38 CD40 CD44 CD46 CD72 CD74 CDA CDC37L1 CDC42EP4 CDC42SE2 CDCP1 CDH13 CDH5 CDH6 CDK1 CDKAL1 CDKN2A CDR2L CDS1 CDS2 CEBPB CENPF CENPV CEP128 CEP135 CEP170 CEP44 CEP55 CERS2 CERS6 CES1 CES2 CFAP418 CFD CFHR4 CFL1 CGN CHAF1B CHDH CHEK1 CHGA CHI3L1 CHID1 CHMP4A CHPT1 CHTF18 CIAO1 CILP2 CIRBP CISD1 CISD3 CIT CKB CKS1B CLDN5 CLDN6 CLEC12A CLEC5A CLIC2 CLIC6 CLK3 CLP1 CLPP CLPX CLSTN3 CLUH CLYBL CMPK2 CMTM6 CNBP CNKSR1 CNKSR3 CNN1 CNN3 CNNM4 CNPY4 CNST CNTN4 COL15A1 COL1A2 COL21A1 COL4A1 COL4A2 COL5A1 COL6A1 COL6A2 COL7A1 COL8A2 COLGALT1 COMMD7 COPS7B CORO2B COX20 COX7A1 COX7A2 CPE CPLX2 CPOX CPQ CPXM2 CRABP2 CREB1 CREG1 CRIP1 CRIP2 CROCC CRP CRTAC1 CRYL1 CRYM CRYZ CRYZL1 CSAD CSF1 CSRP1 CSRP2 CT45A10 CTDSPL2 CTIF CTNNAL1 CTNNBIP1 CTSC CWC22 CWC27 CYB561 CYB5R4 CYBB CYBC1 CYCS CYGB CYRIB CYTH4 D2HGDH DACH1 DACH2 DAPK1 DBT DCAKD DCLK1 DCN DCPS DCTPP1 DCUN1D1 DCUN1D5 DDAH1 DDAH2 DDX21 DDX31 DDX39A DDX41 DDX52 DDX59 DEF6 DEGS1 DENND3 DENR DEPDC5 DES DET1 DGAT1 DGKE DHCR24 DHCR7 DHFR DHPS DHRS13 DHRS2 DHRS3 DHTKD1 DHX37 DHX57 DIAPH1 DICER1 DIMT1 DLG2 DLGAP5 DMD DNAJB11 DNAJB4 DNAJC10 DNASE1L1 DNMT1 DNPEP DOCK5 DOK2 DOK3 DPH1 DPT DPY19L1 DPYSL2 DSTN DTNA DTNB DTWD2 DTX3 DTX3L DUOX2 DUOXA1 DUS1L DUSP6 DXO DYNC2H1 DYNC2I2 DYSF EAPP EBP ECHDC2 ECT2 EDEM3 EEF1AKMT2 EEF1D EEPD1 EFEMP1 EHD2 EIF2S2 EIF4EBP1 EIF5A ELF2 ELF3 ELN ELP6 EMC10 EMC3 EMILIN2 ENGASE ENPP1 EPB41L2 EPB41L3 EPB41L5 EPDR1 EPHA1 EPHA2 EPHX1 EPHX2 EPS8 EPSTI1 ERCC6 ERGIC3 ERH ERICH1 ERMP1 ERO1A ESAM ESD ESF1 ETV6 EVI2B EVPL EXOSC9 EZR F7 F9 FABP3 FABP4 FABP5 FABP6 FADD FAHD2A FAM162A FAM169A FAM20C FAM3A FANCI FARP2 FASN FASTKD1 FAT2 FBXO2 FBXO21 FBXO3 FBXO38 FBXW2 FBXW9 FCGR2A FCGR3A FECH FEN1 FER FERRY3 FEZ2 FGF2 FHIT FHL1 FHL2 FIS1 FKBP10 FLI1 FLRT2 FMNL3 FN3K FN3KRP FNBP1L FNBP4 FNDC1 FNDC3A FOLR1 FOXL2 FOXO1 FRYL FSTL1 FTSJ3 FUT8 FXYD1 FYB1 FYCO1 FZD1 G3BP1 GABARAPL2 GALC GALE GALNT1 GALNT10 GALNT5 GAPDH GASK1B GATAD2A GATM GBP1 GBP2 GBP4 GBP5 GDPD1 GDPD3 GET1 GFPT1 GGH GGT1 GGT5 GGT7 GHITM GINS3 GINS4 GIPC1 GIPC2 GJA1 GK GLB1 GLB1L2 GLOD4 GLRX GLRX3 GLS GLT8D1 GLUD1 GM2A GMDS GMIP GNA11 GNA13 GNA14 GNAI1 GNAO1 GNAQ GNAS GNAZ GNB1 GNB2 GNB5 GNG12 GNG5B GNG7 GNPDA2 GNPTG GOLIM4 GORASP2 GOSR2 GPAT3 GPATCH11 GPATCH8 GPD1L GPN3 GPR180 GPSM1 GPT GPX7 GRB2 GRB7 GRK6 GSDMB GSKIP GSR GSTA3 GSTCD GSTK1 GSTM2 GSTT1 GSTZ1 GTF2H1 GTF2H4 GTPBP2 GXYLT1 GYG2 H1-0 H1-5 H2AJ H4C16 HAAO HAPLN1 HAT1 HAUS6 HAUS8 HCLS1 HDAC4 HDAC8 HDHD2 HDHD3 HEATR3 HEBP1 HECA HELLS HEXIM2 HINT1 HIRIP3 HK3 HLA-A HLA-B HLA-C HLA-DMA HLA-DPA1 HLA-DRA HLA-E HM13 HMGA1 HMGB3 HMGCS1 HMOX2 HNRNPC HNRNPF HOXC8 HP1BP3 HPGD HPR HPS5 HRAS HRC HSCB HSD11B2 HSD17B12 HSD17B6 HSDL2 HSPA12A HSPA12B HSPA9 HSPB2 HSPB6 HSPB7 HSPB8 HSPD1 HSPE1 HSPG2 HTATIP2 HYCC1 HYI IARS2 ICAM1 ICAM2 ICMT IDH2 IDH3B IDI1 IDO1 IDS IER3IP1 IFI35 IFI44 IFIH1 IFIT1 IFIT3 IFNAR2 IFT122 IFT140 IFT56 IFT70B IFT74 IGF2BP1 IGF2BP3 IGFBP6 IGSF3 IGSF9 IKBKE IKBKG IL16 IL18 IL4I1 IL6ST ILF2 IMPA1 IMPA2 IMPACT IMPDH1 INO80B INPP5A INPP5K INTS12 INTS14 INTS9 IPO4 IQGAP3 IQSEC1 IRF2BP1 ISG20 ISLR ISYNA1 ITGA7 ITGA8 ITGA9 ITGAE ITGB6 ITIH3 ITLN1 ITPR1 ITPRIP JAK2 JAM2 JCAD JPH2 JPT1 JPT2 KANK2 KANSL3 KAT14 KATNA1 KATNB1 KBTBD11 KCNAB1 KCTD2 KDELR3 KDM3A KDM4A KDM5A KHDRBS2 KIAA0513 KIF11 KIF20A KIF22 KIF2A KIF2C KIF4A KIFC1 KLHL14 KLHL4 KLHL42 KLHL9 KLK6 KLK7 KMT2C KNSTRN KPNA2 KRI1 KRT1 KRT10 KRT17 KRT19 KRT23 KRT4 KRT80 KRT85 KRT9 KRTCAP2 KYAT1 L1CAM LACTB LACTB2 LAD1 LAMA1 LAMA2 LAMB1 LAMB2 LAMC1 LAMP3 LANCL1 LAP3 LARP4 LCP2 LDB3 LDHA LDHAL6B LDLRAP1 LETM1 LGI2 LHPP LIG1 LIMCH1 LIMS2 LMAN1 LMF1 LMF2 LMNB2 LMOD1 LMTK2 LOX LPA LPAR1 LPCAT1 LPP LRIG2 LRPAP1 LRRC45 LRRC59 LRRC8D LSAMP LST1 LTBP4 LTV1 LYPD1 LYPLA2 LYPLAL1 LYSMD2 LZTS3 MACC1 MACROD2 MACROH2A1 MAFG MAGED1 MAGT1 MAMDC2 MAN1C1 MAN2A2 MAN2C1 MAOA MAOB MAP1LC3B2 MAP2 MAP3K20 MAP7D1 MAPK1IP1L MAPK7 MAPK8 MAPK8IP3 MAPKAPK3 MAPRE3 MARS2 MASP1 MATN2 MAU2 MBD2 MBD3 MBIP MBLAC2 MCAM MCC MCM2 MCM3 MCM4 MCM5 MCM6 MCM7 MCRIP1 MCU MCUR1 ME3 MECOM MECP2 MECR MED14 MED27 MED29 MEGF8 MELTF MEMO1 MEST METTL14 METTL5 MFAP4 MFAP5 MGAT5 MGP MIA3 MID1 MINDY1 MIS12 MKI67 MLKL MMP15 MMP23B MMP7 MNDA MOCS2 MON1B MPC2 MPDU1 MPDZ MPI MPST MPZL1 MRI1 MRPL20 MRPL28 MRTFA MRTO4 MSI2 MSLN MSMO1 MSRB3 MSTO1 MT-ATP6 MT-CO1 MT-ND1 MT-ND2 MTERF3 MTFR1L MTHFD1L MTHFD2 MTMR10 MTRES1 MTTP MTURN MTX3 MUC1 MUC16 MUC5B MVB12A MX1 MXRA5 MXRA8 MYH11 MYL4 MYL9 MYLK MYO1C MYO1D MYO3B MYO6 MYO9A MZB1 NAB1 NAGPA NAMPT NARF NASP NBEAL1 NCAPD2 NCAPG NCAPH NCCRP1 NCF4 NCKAP1 NCKIPSD NCOA2 NDC80 NDE1 NDUFB11 NDUFC2 NDUFS6 NDUFS7 NECTIN2 NECTIN4 NEDD4 NEGR1 NEIL2 NEK1 NEK9 NFASC NFATC1 NFATC2IP NFIC NFIX NFKB2 NGDN NHLRC3 NID1 NID2 NIPSNAP1 NLRX1 NME2 NMI NMNAT3 NNMT NOM1 NOP16 NOSTRIN NPC2 NPRL2 NR2F2 NRBF2 NRXN2 NSMCE4A NT5C3A NT5DC2 NUDCD1 NUDT1 NUDT15 NUDT19 NUDT5 NUF2 NUFIP2 NUP210 NUSAP1 OARD1 OASL OBSL1 OCIAD2 OGA OGFOD3 OGN OLA1 OLFM1 OLFML1 OLFML3 OSBPL1A OSTC OTUD6B OTULIN P4HA1 P4HA2 PACSIN1 PAGR1 PAIP2 PAK2 PALLD PALM PALS2 PAPLN PARD3B PARD6B PARP1 PARP14 PARP9 PARVA PARVG PBK PBLD PBX2 PCCA PCDH1 PCDH7 PCDHB7 PCK1 PCNA PCTP PCYOX1 PDCD4 PDE1B PDE4DIP PDE5A PDGFRA PDHX PDK1 PDLIM3 PDLIM7 PDXDC1 PDZD8 PEBP1 PEX6 PFDN2 PFKFB4 PFKM PGK2 PGM5 PGS1 PHF2 PHF3 PHYHD1 PIGO PIGQ PIGU PIK3AP1 PIN4 PKHD1L1 PLAC9 PLAUR PLCD1 PLCD3 PLCXD3 PLIN2 PLIN4 PLLP PLOD2 PLP1 PLPP1 PLPP3 PLS1 PLSCR4 PLXNA2 PLXND1 PMM2 PMS1 PNISR PNMA8B PNO1 PNPLA4 PNPLA7 PNPLA8 POGK POLA1 POLD1 POLR2E POLR2K POLR3B POLR3D POLR3F POMGNT2 PON2 POP1 PPA1 PPCS PPIC PPIF PPL PPM1F PPM1H PPP1CA PPP1R11 PPP1R12B PPP1R12C PPP1R16A PPP1R2 PPP2CA PPP2R2D PPP4R1 PPP6C PPP6R3 PRC1 PRELP PRKAB2 PRKAG2 PRKAR2A PRKAR2B PRKCI PRKG1 PRMT2 PRMT3 PROM2 PRPH PRRC2A PRRX1 PRSS21 PRTFDC1 PSAT1 PSMA1 PSMA4 PSMB10 PSMB5 PSMB9 PSMD14 PSME1 PSME2 PSMF1 PSTPIP1 PSTPIP2 PTCD1 PTGS1 PTMS PTP4A3 PTPN1 PTPN13 PTPN14 PTPN7 PTPRA PTPRC PTPRCAP PTPRM PTPRS PTTG1IP PTX3 PURA PXN PYGB PYGM R3HDM1 RAB10 RAB11FIP1 RAB19 RAB23 RAB27A RAB2B RAB34 RAB3D RAB43 RAB9B RAC2 RACGAP1 RAD9A RALGAPA2 RALGAPB RALGPS2 RAP1GAP RAP2C RAPGEF2 RASIP1 RBM15B RBM26 RBM3 RBM7 RBP7 RBPMS RBPMS2 RBX1 RCN3 RCSD1 RECK RELA RELB RFC4 RFC5 RGN RGS19 RHBDD1 RHBDD2 RHEB RHOC RIF1 RILPL1 RIMOC1 RIN1 RIOK3 RIPK2 RMDN3 RMND1 RNF114 RNF126 RNF167 RNF181 RNF213 RNF220 RNF5 RNH1 RPE RPF2 RPL10 RPL12 RPL13 RPL13A RPL14 RPL15 RPL18 RPL19 RPL22 RPL26 RPL27 RPL27A RPL29 RPL3 RPL31 RPL32 RPL34 RPL36 RPL7A RPL7L1 RPL8 RPLP1 RPS13 RPS24 RPUSD2 RRAS RRAS2 RSAD2 RSPRY1 RSRC2 RTN4IP1 S100A11 S100A14 S100A16 S100A2 S1PR1 SAMD1 SART1 SAT2 SBF1 SBF2 SCAF1 SCAF8 SCAMP4 SCARB1 SCD SCD5 SCGB2A1 SCLT1 SCRN2 SDAD1 SDC1 SDC4 SDF2 SDR39U1 SEC61A1 SELENBP1 SELENOF SELENOI SELENON SELENOS SEMA4A SEMA4D SEPHS2 SEPTIN10 SEPTIN4 SERPINB2 SERPINB6 SESN3 SETD6 SETMAR SEZ6L2 SFN SFRP1 SFRP4 SFT2D3 SGCB SGPL1 SGSH SH2B2 SH2D3A SH3GL2 SH3KBP1 SHMT2 SIGLEC7 SLC12A7 SLC17A5 SLC1A3 SLC25A16 SLC25A25 SLC25A40 SLC25A6 SLC26A2 SLC27A1 SLC27A6 SLC29A1 SLC2A4 SLC34A2 SLC38A10 SLC39A14 SLC3A2 SLC44A1 SLC44A2 SLC61A1 SLC66A3 SLC7A1 SLC7A5 SLC7A6OS SLIRP SLMAP SLTM SLX9 SMAD3 SMARCC1 SMARCD3 SMC2 SMC4 SMOC2 SMPD1 SMPDL3B SMTN SMURF1 SNED1 SNRNP70 SNRPA SNRPB SNTA1 SNX18 SNX6 SOD1 SOD3 SORBS1 SORBS2 SORBS3 SPARC SPART SPATA20 SPC24 SPC25 SPCS1 SPCS2 SPDL1 SPG11 SPINT2 SPNS1 SPOCK2 SPPL2A SPRYD7 SPTBN2 SQSTM1 SRC SRPK1 SRPX SRRM1 SRSF11 SRXN1 SSBP1 SSPN SSR3 ST13 ST6GAL1 STARD5 STAT1 STAT5B STAU2 STC1 STEAP3 STEAP4 STIM2 STIP1 STK17B STK25 STK38 STK39 STK4 STN1 STS STX2 STX3 STXBP1 STXBP2 SULF1 SULT2B1 SUMO3 SUN1 SUN2 SVEP1 SYDE1 SYNE1 SYNM SYNPO2 SYT7 SYTL4 TACC3 TACSTD2 TADA1 TADA2B TADA3 TAF5 TAF6L TAGLN TAGLN2 TAP1 TAP2 TARBP1 TARS3 TATDN1 TATDN3 TAX1BP3 TBC1D17 TBC1D2 TBC1D22A TBC1D22B TBC1D4 TCEA1 TCEAL4 TCEAL5 TCIRG1 TDP1 TDP2 TDRD7 TECPR1 TECPR2 TEFM TEX264 TFB2M TFDP1 TFRC TG TGFB1I1 TGFBR3 TGFBRAP1 TGM1 THEM4 THEMIS2 THOC2 TIFA TIMELESS TIMM44 TIMM8A TK1 TLCD4 TLE5 TLR7 TLR8 TM4SF18 TM7SF2 TM9SF4 TMA16 TMCC1 TMCO1 TMCO4 TMED2 TMEM109 TMEM120A TMEM165 TMEM168 TMEM175 TMEM179B TMEM192 TMEM205 TMEM223 TMEM245 TMEM256 TMEM258 TMEM35A TMEM62 TMEM63B TMEM87A TMEM87B TMEM97 TMPPE TMT1A TMT1B TMUB1 TMUB2 TNC TNFAIP2 TNFAIP8 TNFSF13 TNFSF4 TNS1 TNS2 TNXB TOM1L2 TOMM22 TOMM34 TOMM40 TONSL TOP1 TOP2A TOR1A TP53 TPBG TPBGL TPCN1 TPX2 TRABD TRAFD1 TRAP1 TRAPPC1 TRAPPC6B TRIM16 TRIM2 TRIM29 TRIM44 TRIM59 TRIM65 TRIP13 TRMT10C TRMT112 TRMU TRPS1 TRPT1 TSC1 TSLIG3C TTC28 TTC38 TTC4 TTF2 TTPAL TUBA3E TUBB2A TUBB2B TUBB3 TXLNG TXNDC11 TYMP TYMS UBAP1 UBAP2L UBASH3B UBE2A UBE2C UBE2D1 UBE2F UBE2H UBE2S UBFD1 UBQLN1 UBR7 UCHL5 UFM1 UGDH UHRF1 UHRF2 UNC119B UNC13D UPK3BL1 UPP1 UQCC1 UQCR10 UQCR11 UROS USP13 USP40 UST UTP14A UTP25 UTP6 UXS1 VAMP4 VAMP5 VAT1 VAV2 VCAM1 VIT VKORC1 VMA22 VPS26C VPS37B VPS45 VTCN1 WARS1 WAS WASF2 WBP2 WDHD1 WDR19 WDR24 WDR35 WDR4 WDR44 WDR54 WFS1 WIPF2 WNT7A XDH XPC XPO6 XTBD1 YBX1 YME1L1 YRDC YTHDC1 YTHDF1 YWHAH YWHAZ ZBTB20 ZC3H12C ZC3H15 ZC3H8 ZC3HAV1L ZCCHC17 ZDHHC17 ZDHHC5 ZFYVE21 ZGPAT ZMAT2 ZNF207 ZNF512 ZNF512B ZNF579 ZNF592 ZNRD2 ZSCAN18 ZYX
Column: Table2.xlsx-Sheet1-Unnamed_2

Genes (809): ABCA8 ABCC10 ABCC3 ABHD13 ABHD6 ABLIM1 ACAT1 ACO1 ACOT1 ACOX2 ACSS1 ACTG1 ADAMTSL5 ADH1B ADI1 AGPAT3 AIMP2 AK2 AK4 AKAP8L AKR7A2 AKT3 AKTIP ALAD ALDH18A1 ALDH1A1 ALDH3A2 ALDH6A1 ALG12 ALG6 ALG8 ALG9 ALOX5AP AMPH ANGEL2 ANGPTL6 ANK2 ANKRD22 ANKRD27 ANXA1 AOC3 APOBEC3B ARB2A ARFGAP1 ARHGAP30 ARHGAP6 ARID1B ARMCX1 ARPC1A ARPC4 ASF1B ASS1 ATAD2 ATAD3B ATE1 ATG12 ATG9A ATL2 ATP11C ATP5MJ ATP6AP1 ATP6V1B1 AUH B3GNT2 BAK1 BBLN BBS1 BBS4 BCAR3 BCKDK BCL2 BCL2L1 BCL9 BDH2 BNC2 BPIFA1 BRD1 BTD BUB1B BUD13 C12orf57 C1QBP C1orf122 C2CD2 C5orf15 C7orf25 CALHM5 CALHM6 CAMP CAND1 CARD9 CASP14 CASP8 CASTOR2 CAVIN3 CCDC6 CCDC97 CCNB1 CD38 CD40 CD74 CDA CDC42EP4 CDC42SE2 CDH6 CDR2L CDS2 CENPF CENPV CEP128 CEP135 CEP170 CEP44 CEP55 CERS2 CERS6 CES1 CES2 CFD CFL1 CGN CHGA CHI3L1 CHMP4A CHPT1 CHTF18 CIAO1 CILP2 CISD3 CKB CLDN6 CLEC5A CLIC2 CLK3 CLPP CLSTN3 CLUH CLYBL CNKSR3 CNN1 COL15A1 COL4A2 COLGALT1 CORO2B CPQ CRIP1 CROCC CRP CRTAC1 CRYL1 CRYM CRYZ CRYZL1 CSRP2 CTDSPL2 CTNNBIP1 CWC27 CYB5R4 CYTH4 DACH1 DAPK1 DCTPP1 DCUN1D1 DDX31 DDX39A DDX41 DDX59 DENR DES DET1 DHCR7 DHX37 DHX57 DICER1 DIMT1 DLG2 DLGAP5 DNAJB11 DNPEP DOCK5 DOK2 DOK3 DPT DPY19L1 DTNB DUOX2 DUOXA1 DXO DYNC2I2 EBP ECT2 EDEM3 EHD2 EIF2S2 EIF4EBP1 EIF5A ELF3 ELN ELP6 ENGASE EPB41L2 EPB41L5 EPDR1 EPHA1 EPHA2 EPSTI1 ERCC6 ERH ERMP1 ERO1A ESD ESF1 ETV6 EVI2B EVPL EZR F7 FABP4 FABP5 FABP6 FAHD2A FAM20C FARP2 FASTKD1 FAT2 FBXO21 FBXO3 FBXO38 FCGR2A FECH FEN1 FERRY3 FEZ2 FHIT FHL1 FHL2 FLRT2 FNBP4 FNDC1 FNDC3A FOLR1 FOXL2 FSTL1 FYCO1 GABARAPL2 GALC GASK1B GATAD2A GATM GBP1 GBP4 GBP5 GDPD3 GFPT1 GGT5 GINS3 GIPC1 GLB1 GLOD4 GM2A GMIP GNA11 GNA13 GNA14 GNAI1 GNAS GNB1 GNB2 GNB5 GNG7 GOLIM4 GORASP2 GOSR2 GPAT3 GPD1L GPN3 GPR180 GPT GPX7 GRB7 GRK6 GSDMB GSR GTF2H4 GTPBP2 GYG2 H1-0 H2AJ H4C16 HAAO HCLS1 HDAC4 HDHD2 HDHD3 HEBP1 HK3 HLA-B HLA-DPA1 HLA-DRA HLA-E HMGA1 HMGB3 HMOX2 HNRNPC HNRNPF HOXC8 HP1BP3 HPGD HPR HSD17B12 HSD17B6 HSPA12B HSPA9 HSPB6 HSPB8 HSPD1 HSPE1 HSPG2 HYCC1 IARS2 ICAM1 IFI44 IFT122 IFT140 IFT70B IFT74 IGSF3 IL16 IL18 ILF2 IMPACT INO80B INTS12 INTS9 ISLR ISYNA1 ITGA7 ITGA8 ITGA9 ITGB6 ITIH3 ITLN1 ITPR1 ITPRIP JPT1 JPT2 KANSL3 KAT14 KATNA1 KATNB1 KDM3A KIAA0513 KIF11 KIF20A KIF2C KLHL42 KLHL9 KNSTRN KRI1 KRT17 KRT19 KRT23 KRT4 KRT80 KRT85 KRTCAP2 KYAT1 L1CAM LACTB2 LAMA2 LAMB2 LAMC1 LANCL1 LAP3 LDB3 LETM1 LIG1 LMAN1 LMF1 LMNB2 LMOD1 LMTK2 LPA LPP LRRC45 LRRC59 LRRC8D LST1 LTBP4 LTV1 LYPLAL1 LYSMD2 MACROH2A1 MAGT1 MAMDC2 MAN2C1 MAOB MAP2 MAP3K20 MAP7D1 MAPK7 MAPK8IP3 MAPKAPK3 MAPRE3 MASP1 MATN2 MAU2 MBIP MCM2 MCM3 MCM4 MCM5 MCM6 MCM7 MCUR1 MECP2 MECR MEGF8 MELTF METTL14 MFAP4 MGAT5 MIA3 MINDY1 MMP23B MMP7 MNDA MON1B MPC2 MPDU1 MPI MRI1 MRTFA MRTO4 MSLN MT-ATP6 MT-CO1 MT-ND1 MT-ND2 MTERF3 MTHFD1L MTHFD2 MTTP MUC16 MUC5B MX1 MYH11 MYLK MYO1C MYO1D MZB1 NASP NCCRP1 NCKAP1 NDC80 NDE1 NDUFB11 NDUFS6 NDUFS7 NEDD4 NEK9 NFASC NFATC2IP NFIX NGDN NID1 NID2 NLRX1 NME2 NMNAT3 NOP16 NOSTRIN NR2F2 NSMCE4A NT5C3A NT5DC2 NUDT15 NUF2 NUFIP2 NUSAP1 OARD1 OASL OBSL1 OGA OGFOD3 OLFML1 OLFML3 OSBPL1A OTUD6B OTULIN PACSIN1 PAIP2 PALLD PARD3B PARP1 PARP14 PARP9 PARVA PBK PBLD PBX2 PCCA PCDH1 PCDH7 PCNA PDE1B PDE4DIP PDGFRA PDHX PDK1 PDLIM3 PDZD8 PFDN2 PFKFB4 PFKM PGS1 PHYHD1 PIGQ PIN4 PKHD1L1 PLAUR PLCD1 PLCD3 PLCXD3 PLIN2 PLIN4 PLPP1 PMM2 PNISR PNMA8B PNO1 PNPLA4 PNPLA7 PNPLA8 POLA1 POLR2E POLR2K POLR3B POMGNT2 PPA1 PPL PPP1CA PPP1R11 PPP1R2 PPP2R2D PPP4R1 PPP6R3 PRC1 PRELP PRKAR2A PRKAR2B PRMT2 PRMT3 PROM2 PRSS21 PSAT1 PSMA1 PSMB5 PSME2 PSMF1 PTCD1 PTGS1 PTPN1 PTPN13 PTPRC PTPRCAP PYGB PYGM RAB10 RAB11FIP1 RAB19 RAB9B RACGAP1 RALGAPB RALGPS2 RAP2C RASIP1 RBM3 RBPMS RBX1 RCN3 RCSD1 RELA RELB RFC4 RGN RHBDD1 RHBDD2 RIF1 RILPL1 RIMOC1 RIPK2 RMDN3 RMND1 RNF114 RNF126 RNF213 RPE RPL10 RPL12 RPL14 RPL15 RPL18 RPL19 RPL22 RPL26 RPL27 RPL27A RPL31 RPL7A RPL7L1 RPL8 RPS13 RPS24 RPUSD2 RRAS RSPRY1 RTN4IP1 S100A11 S100A2 SART1 SAT2 SBF1 SBF2 SCAF1 SCAMP4 SCD5 SCGB2A1 SDAD1 SDC1 SDC4 SDF2 SDR39U1 SELENBP1 SELENON SELENOS SEMA4A SEPTIN4 SESN3 SETMAR SEZ6L2 SFRP1 SGCB SGSH SH2B2 SH2D3A SH3GL2 SH3KBP1 SLC17A5 SLC25A6 SLC26A2 SLC27A1 SLC27A6 SLC29A1 SLC34A2 SLC3A2 SLC66A3 SLMAP SLTM SMARCC1 SMC2 SMTN SMURF1 SNRNP70 SNX18 SNX6 SOD3 SORBS1 SORBS3 SPART SPC24 SPC25 SPCS1 SPCS2 SPG11 SPOCK2 SPPL2A SPRYD7 SPTBN2 SRPX SRRM1 SRSF11 SSBP1 SSPN STARD5 STAT1 STIM2 STIP1 STK17B STK38 STK39 STN1 STS STXBP1 STXBP2 SULF1 SUMO3 SUN1 SUN2 SVEP1 SYNE1 SYNM SYNPO2 TACC3 TACSTD2 TADA1 TADA2B TADA3 TAF5 TAGLN2 TAP1 TAP2 TARBP1 TARS3 TATDN1 TAX1BP3 TBC1D2 TBC1D22A TCEA1 TDP2 TECPR1 TFB2M TFDP1 TFRC TGFBR3 TGFBRAP1 TGM1 THEM4 THOC2 TIFA TIMELESS TIMM44 TLCD4 TLR8 TM7SF2 TMED2 TMEM120A TMEM168 TMEM179B TMEM192 TMEM205 TMEM223 TMEM245 TMEM35A TMEM87A TMEM87B TMEM97 TMPPE TMT1A TMT1B TNC TNFAIP2 TNFAIP8 TNFSF13 TNS1 TOMM22 TONSL TOR1A TP53 TPBG TPCN1 TPX2 TRABD TRAP1 TRAPPC1 TRIM59 TSC1 TTC28 TTC38 TUBB2A TUBB3 TYMP UBAP1 UBAP2L UBASH3B UBE2C UBE2D1 UBE2H UBE2S UBQLN1 UBR7 UHRF2 UPK3BL1 UPP1 UQCC1 UQCR10 USP13 UTP25 VAMP5 VAT1 VCAM1 VIT VPS26C VPS45 VTCN1 WASF2 WBP2 WDR54 YTHDC1 YTHDF1 YWHAZ ZC3H15 ZC3H8 ZDHHC17 ZFYVE21 ZGPAT ZMAT2 ZNF207 ZNF579
Column: Table5.xlsx-Combine01-Unnamed_2

Genes (1590): AAGAB AASDHPPT ABCA8 ABCC10 ABCC3 ABHD13 ABHD14B ABHD6 ABI3BP ABLIM1 ACADS ACAT1 ACBD7 ACO1 ACOT1 ACOT7 ACOX2 ACP3 ACSS1 ACSS3 ACTA2 ACTG1 ACTMAP ACTN2 ADAMTSL5 ADH1B ADH5 ADI1 ADO AFAP1 AFG1L AFM AGA AGMAT AGPAT3 AGTRAP AHCYL2 AIF1 AIMP2 AK1 AK2 AK4 AKAP8 AKAP8L AKR1C3 AKR7A2 AKT3 AKTIP ALAD ALDH18A1 ALDH1A1 ALDH3A2 ALDH6A1 ALDH9A1 ALG12 ALG3 ALG6 ALG8 ALG9 ALOX5 ALOX5AP ALPP ALS2CL AMACR AMPH AMT ANAPC13 ANGEL2 ANGPTL4 ANK2 ANKRD22 ANKRD27 ANKS6 ANPEP ANXA1 ANXA6 AOC1 AOC3 AOX1 APH1A APMAP APOA2 APOBEC3B APOBEC3G APOL2 AQP1 ARAP3 ARB2A ARFGAP1 ARHGAP10 ARHGAP30 ARHGAP31 ARHGAP39 ARHGAP4 ARHGAP6 ARID1B ARMCX1 ARPC1A ARPC4 ARRB1 ARSD ARSL ARVCF ASF1B ASPN ASS1 ATAD2 ATAD3B ATAT1 ATE1 ATF7 ATG12 ATG9A ATL2 ATP11C ATP1B3 ATP5MJ ATP6AP1 ATP6V1B1 AUH AVEN B2M B3GLCT B3GNT2 B3GNT3 BAK1 BAX BAZ1A BBS1 BBS2 BBS4 BBX BCAR3 BCAT1 BCHE BCKDK BCL2 BCL2L1 BCL3 BCL9 BDH2 BET1 BNC2 BOD1L1 BOK BOLA2B BPHL BPIFA1 BRD1 BRD7 BRMS1 BSCL2 BTD BTN3A2 BUB1B BUD13 BUD23 BZW1 BZW2 C12orf57 C14orf119 C1QA C1QB C1QBP C1orf122 C1orf198 C2CD2 C5AR1 C5orf22 C7orf25 C9orf78 CACNA2D1 CALD1 CALHM5 CALHM6 CAMP CAND1 CAP2 CARD19 CARD9 CASP10 CASP14 CASP7 CASP8 CASTOR2 CAV1 CAVIN1 CAVIN2 CAVIN3 CBFB CCDC6 CCDC85C CCDC97 CCL21 CCN1 CCNB1 CCR1 CD163 CD248 CD320 CD36 CD38 CD40 CD44 CD46 CD72 CD74 CDA CDC37L1 CDC42EP4 CDC42SE2 CDCP1 CDH13 CDH5 CDH6 CDK1 CDKAL1 CDKN2A CDR2L CDS1 CDS2 CEBPB CENPF CENPV CEP128 CEP135 CEP170 CEP44 CEP55 CERS2 CERS6 CES1 CES2 CFAP418 CFD CFHR4 CFL1 CGN CHAF1B CHDH CHEK1 CHGA CHI3L1 CHID1 CHMP4A CHPT1 CHTF18 CIAO1 CILP2 CIRBP CISD1 CISD3 CIT CKB CKS1B CLDN5 CLDN6 CLEC12A CLEC5A CLIC2 CLIC6 CLK3 CLP1 CLPP CLPX CLSTN3 CLUH CLYBL CMPK2 CMTM6 CNBP CNKSR1 CNKSR3 CNN1 CNN3 CNNM4 CNPY4 CNST CNTN4 COL15A1 COL1A2 COL21A1 COL4A1 COL4A2 COL5A1 COL6A1 COL6A2 COL7A1 COL8A2 COLGALT1 COMMD7 COPS7B CORO2B COX20 COX7A1 COX7A2 CPE CPLX2 CPOX CPQ CRABP2 CREB1 CREG1 CRIP1 CRIP2 CROCC CRP CRYL1 CRYM CRYZ CRYZL1 CSAD CSF1 CSRP1 CSRP2 CT45A10 CTDSPL2 CTNNAL1 CTSC CWC22 CWC27 CYB561 CYB5R4 CYBB CYBC1 CYCS CYGB CYRIB CYTH4 D2HGDH DACH1 DACH2 DAPK1 DBT DCAKD DCLK1 DCN DCPS DCTPP1 DCUN1D1 DCUN1D5 DDAH1 DDAH2 DDX21 DDX31 DDX39A DDX41 DDX52 DDX59 DEF6 DEGS1 DENND3 DENR DEPDC5 DES DET1 DGAT1 DGKE DHCR24 DHCR7 DHFR DHPS DHRS13 DHRS2 DHRS3 DHTKD1 DHX37 DHX57 DIAPH1 DICER1 DIMT1 DLG2 DLGAP5 DMD DNAJB11 DNAJB4 DNAJC10 DNASE1L1 DNMT1 DNPEP DOCK5 DOK2 DOK3 DPH1 DPT DPYSL2 DSTN DTNA DTNB DTWD2 DTX3 DTX3L DUOX2 DUOXA1 DUS1L DUSP6 DYNC2H1 DYNC2I2 DYSF EAPP EBP ECHDC2 ECT2 EDEM3 EEF1AKMT2 EEF1D EEPD1 EFEMP1 EHD2 EIF2S2 EIF4EBP1 EIF5A ELF2 ELF3 ELN ELP6 EMC10 EMC3 ENGASE ENPP1 EPB41L2 EPB41L3 EPB41L5 EPDR1 EPHA1 EPHA2 EPHX1 EPHX2 EPS8 EPSTI1 ERCC6 ERGIC3 ERH ERICH1 ERMP1 ERO1A ESAM ESD ESF1 ETV6 EVI2B EVPL EXOSC9 EZR F7 F9 FABP3 FABP4 FABP5 FABP6 FADD FAHD2A FAM162A FAM169A FAM20C FANCI FARP2 FASN FASTKD1 FAT2 FBXO2 FBXO21 FBXO3 FBXO38 FBXW2 FBXW9 FCGR2A FCGR3A FECH FEN1 FERRY3 FEZ2 FGF2 FHIT FHL1 FHL2 FIS1 FKBP10 FLI1 FLRT2 FMNL3 FN3KRP FNBP1L FNBP4 FNDC1 FNDC3A FOLR1 FOXL2 FOXO1 FRYL FSTL1 FTSJ3 FUT8 FXYD1 FYB1 FYCO1 FZD1 G3BP1 GABARAPL2 GALC GALE GALNT1 GALNT10 GALNT5 GAPDH GASK1B GATAD2A GATM GBP1 GBP2 GBP4 GBP5 GDPD1 GDPD3 GET1 GFPT1 GGH GGT1 GGT5 GGT7 GHITM GINS3 GINS4 GIPC1 GIPC2 GJA1 GK GLB1 GLOD4 GLRX GLRX3 GLS GLT8D1 GLUD1 GM2A GMDS GMIP GNA11 GNA13 GNA14 GNAI1 GNAO1 GNAQ GNAS GNAZ GNB1 GNB2 GNB5 GNG12 GNG7 GNPDA2 GNPTG GOLIM4 GORASP2 GOSR2 GPAT3 GPATCH11 GPATCH8 GPD1L GPN3 GPR180 GPSM1 GPT GPX7 GRB2 GRB7 GRK6 GSDMB GSKIP GSR GSTA3 GSTCD GSTK1 GSTM2 GSTZ1 GTF2H1 GTF2H4 GTPBP2 GXYLT1 GYG2 H1-0 H1-5 H2AJ H4C16 HAAO HAPLN1 HAT1 HAUS6 HAUS8 HCLS1 HDAC4 HDAC8 HDHD2 HDHD3 HEATR3 HEBP1 HELLS HEXIM2 HINT1 HIRIP3 HK3 HLA-A HLA-B HLA-C HLA-DMA HLA-DPA1 HLA-DRA HLA-E HM13 HMGA1 HMGB3 HMGCS1 HMOX2 HNRNPC HNRNPF HOXC8 HP1BP3 HPGD HPR HPS5 HRAS HRC HSCB HSD11B2 HSD17B12 HSD17B6 HSDL2 HSPA12A HSPA12B HSPA9 HSPB2 HSPB6 HSPB7 HSPB8 HSPD1 HSPE1 HSPG2 HTATIP2 HYCC1 HYI IARS2 ICAM1 ICAM2 ICMT IDH2 IDH3B IDI1 IDO1 IDS IER3IP1 IFI35 IFI44 IFIH1 IFIT1 IFIT3 IFNAR2 IFT122 IFT140 IFT56 IFT70B IFT74 IGF2BP1 IGF2BP3 IGFBP6 IGSF3 IKBKE IKBKG IL16 IL18 IL4I1 IL6ST ILF2 IMPA1 IMPA2 IMPACT IMPDH1 INO80B INPP5A INPP5K INTS12 INTS14 INTS9 IPO4 IQGAP3 IQSEC1 IRF2BP1 ISG20 ISLR ISYNA1 ITGA7 ITGA8 ITGA9 ITGAE ITGB6 ITIH3 ITLN1 ITPR1 ITPRIP JAK2 JAM2 JPH2 JPT1 JPT2 KANK2 KANSL3 KAT14 KATNA1 KATNB1 KBTBD11 KCNAB1 KCTD2 KDELR3 KDM3A KDM4A KDM5A KHDRBS2 KIAA0513 KIF11 KIF20A KIF22 KIF2A KIF2C KIF4A KIFC1 KLHL14 KLHL4 KLHL42 KLHL9 KLK6 KLK7 KMT2C KNSTRN KPNA2 KRI1 KRT1 KRT10 KRT17 KRT19 KRT23 KRT4 KRT80 KRT85 KRT9 KRTCAP2 KYAT1 L1CAM LACTB LACTB2 LAD1 LAMA1 LAMA2 LAMB1 LAMB2 LAMC1 LAMP3 LANCL1 LAP3 LARP4 LCP2 LDB3 LDHA LDHAL6B LDLRAP1 LETM1 LHPP LIG1 LIMS2 LMAN1 LMF1 LMF2 LMNB2 LMOD1 LMTK2 LOX LPA LPAR1 LPCAT1 LPP LRIG2 LRPAP1 LRRC45 LRRC59 LRRC8D LSAMP LST1 LTBP4 LTV1 LYPD1 LYPLA2 LYPLAL1 LZTS3 MACROD2 MACROH2A1 MAFG MAGED1 MAGT1 MAMDC2 MAN1C1 MAN2A2 MAN2C1 MAOA MAOB MAP1LC3B2 MAP2 MAP3K20 MAP7D1 MAPK7 MAPK8 MAPK8IP3 MAPKAPK3 MAPRE3 MARS2 MATN2 MAU2 MBD2 MBD3 MBIP MBLAC2 MCAM MCC MCM2 MCM3 MCM4 MCM5 MCM6 MCM7 MCRIP1 MCU MCUR1 ME3 MECOM MECP2 MECR MED14 MED27 MED29 MEGF8 MELTF MEMO1 MEST METTL14 METTL5 MFAP4 MFAP5 MGAT5 MGP MIA3 MID1 MINDY1 MIS12 MKI67 MLKL MMP15 MMP7 MNDA MOCS2 MON1B MPC2 MPDU1 MPDZ MPI MPST MPZL1 MRI1 MRPL20 MRPL28 MRTFA MRTO4 MSI2 MSLN MSMO1 MSRB3 MSTO1 MT-ATP6 MT-CO1 MT-ND1 MT-ND2 MTERF3 MTHFD1L MTHFD2 MTMR10 MTRES1 MTTP MTURN MTX3 MUC1 MUC16 MUC5B MVB12A MX1 MXRA5 MXRA8 MYH11 MYL4 MYL9 MYLK MYO1C MYO1D MYO3B MYO6 MYO9A MZB1 NAB1 NAGPA NAMPT NARF NASP NBEAL1 NCAPD2 NCAPG NCAPH NCF4 NCKAP1 NCKIPSD NCOA2 NDC80 NDE1 NDUFB11 NDUFC2 NDUFS6 NDUFS7 NECTIN2 NECTIN4 NEDD4 NEGR1 NEIL2 NEK1 NEK9 NFASC NFATC1 NFATC2IP NFIC NFIX NFKB2 NGDN NHLRC3 NID1 NID2 NIPSNAP1 NLRX1 NME2 NMI NNMT NOM1 NOP16 NOSTRIN NPC2 NPRL2 NR2F2 NRBF2 NRXN2 NSMCE4A NT5C3A NT5DC2 NUDCD1 NUDT1 NUDT15 NUDT19 NUDT5 NUF2 NUFIP2 NUP210 NUSAP1 OARD1 OASL OBSL1 OCIAD2 OGA OGN OLA1 OLFM1 OLFML1 OLFML3 OSBPL1A OSTC OTUD6B OTULIN P4HA1 P4HA2 PACSIN1 PAGR1 PAIP2 PAK2 PALLD PALM PALS2 PARD3B PARD6B PARP1 PARP14 PARP9 PARVA PARVG PBK PBLD PBX2 PCCA PCDH1 PCDH7 PCK1 PCNA PCTP PCYOX1 PDCD4 PDE1B PDE4DIP PDE5A PDGFRA PDHX PDK1 PDLIM3 PDLIM7 PDXDC1 PDZD8 PEBP1 PEX6 PFDN2 PFKFB4 PFKM PGK2 PGM5 PGS1 PHF2 PHF3 PIGO PIGQ PIGU PIK3AP1 PIN4 PKHD1L1 PLAC9 PLAUR PLCD1 PLCD3 PLIN2 PLIN4 PLLP PLOD2 PLP1 PLPP1 PLPP3 PLS1 PLSCR4 PLXNA2 PLXND1 PMM2 PMS1 PNISR PNMA8B PNO1 PNPLA4 PNPLA7 PNPLA8 POGK POLA1 POLD1 POLR2E POLR2K POLR3B POLR3D POLR3F POMGNT2 PON2 POP1 PPA1 PPCS PPIC PPIF PPL PPM1F PPM1H PPP1CA PPP1R11 PPP1R12B PPP1R12C PPP1R16A PPP1R2 PPP2CA PPP2R2D PPP4R1 PPP6C PPP6R3 PRC1 PRELP PRKAB2 PRKAG2 PRKAR2A PRKAR2B PRKCI PRKG1 PRMT2 PRMT3 PROM2 PRPH PRRC2A PRRX1 PRSS21 PRTFDC1 PSAT1 PSMA1 PSMA4 PSMB10 PSMB5 PSMB9 PSMD14 PSME1 PSME2 PSMF1 PSTPIP1 PSTPIP2 PTCD1 PTGS1 PTP4A3 PTPN1 PTPN13 PTPN14 PTPN7 PTPRA PTPRC PTPRCAP PTPRM PTPRS PTTG1IP PTX3 PURA PXN PYGB PYGM R3HDM1 RAB10 RAB11FIP1 RAB19 RAB23 RAB27A RAB2B RAB34 RAB3D RAB43 RAB9B RAC2 RACGAP1 RAD9A RALGAPA2 RALGAPB RALGPS2 RAP1GAP RAP2C RAPGEF2 RASIP1 RBM15B RBM26 RBM3 RBM7 RBP7 RBPMS RBPMS2 RBX1 RCN3 RCSD1 RECK RELA RELB RFC4 RFC5 RGN RGS19 RHBDD1 RHBDD2 RHEB RHOC RIF1 RILPL1 RIMOC1 RIN1 RIOK3 RIPK2 RMDN3 RMND1 RNF114 RNF126 RNF167 RNF181 RNF213 RNF5 RNH1 RPE RPF2 RPL10 RPL12 RPL13 RPL13A RPL14 RPL15 RPL18 RPL19 RPL22 RPL26 RPL27 RPL27A RPL29 RPL3 RPL31 RPL32 RPL34 RPL36 RPL7A RPL7L1 RPL8 RPLP1 RPS13 RPS24 RPUSD2 RRAS RRAS2 RSAD2 RSPRY1 RSRC2 RTN4IP1 S100A11 S100A14 S100A16 S100A2 S1PR1 SAMD1 SART1 SAT2 SBF1 SBF2 SCAF1 SCAF8 SCARB1 SCD SCD5 SCLT1 SCRN2 SDAD1 SDC1 SDC4 SDF2 SDR39U1 SEC61A1 SELENBP1 SELENOF SELENOI SELENON SELENOS SEMA4A SEMA4D SEPHS2 SEPTIN10 SEPTIN4 SERPINB2 SERPINB6 SESN3 SETD6 SETMAR SEZ6L2 SFN SFRP1 SFRP4 SGCB SGPL1 SGSH SH2B2 SH2D3A SH3GL2 SH3KBP1 SHMT2 SIGLEC7 SLC12A7 SLC17A5 SLC1A3 SLC25A16 SLC25A25 SLC25A40 SLC25A6 SLC26A2 SLC27A1 SLC27A6 SLC29A1 SLC2A4 SLC34A2 SLC38A10 SLC39A14 SLC3A2 SLC44A1 SLC44A2 SLC61A1 SLC66A3 SLC7A1 SLC7A5 SLC7A6OS SLIRP SLMAP SLTM SLX9 SMAD3 SMARCC1 SMARCD3 SMC2 SMC4 SMOC2 SMPD1 SMPDL3B SMTN SMURF1 SNRNP70 SNRPA SNRPB SNTA1 SNX18 SNX6 SOD1 SOD3 SORBS1 SORBS2 SORBS3 SPARC SPART SPATA20 SPC24 SPC25 SPCS1 SPCS2 SPDL1 SPG11 SPINT2 SPNS1 SPOCK2 SPPL2A SPRYD7 SPTBN2 SQSTM1 SRC SRPK1 SRPX SRRM1 SRSF11 SRXN1 SSBP1 SSPN SSR3 ST13 ST6GAL1 STARD5 STAT1 STAT5B STAU2 STC1 STEAP3 STEAP4 STIM2 STIP1 STK25 STK38 STK39 STK4 STN1 STS STX2 STX3 STXBP1 STXBP2 SULF1 SULT2B1 SUN1 SUN2 SVEP1 SYDE1 SYNE1 SYNM SYNPO2 SYT7 SYTL4 TACC3 TACSTD2 TADA1 TADA2B TADA3 TAF5 TAF6L TAGLN TAGLN2 TAP1 TAP2 TARBP1 TARS3 TATDN1 TATDN3 TAX1BP3 TBC1D17 TBC1D2 TBC1D22A TBC1D22B TBC1D4 TCEA1 TCEAL4 TCIRG1 TDP1 TDP2 TDRD7 TECPR1 TECPR2 TEFM TEX264 TFB2M TFDP1 TFRC TG TGFB1I1 TGFBR3 TGFBRAP1 TGM1 THEM4 THEMIS2 THOC2 TIFA TIMELESS TIMM44 TIMM8A TK1 TLCD4 TLE5 TLR7 TLR8 TM7SF2 TM9SF4 TMA16 TMCC1 TMCO1 TMCO4 TMED2 TMEM109 TMEM120A TMEM165 TMEM175 TMEM179B TMEM192 TMEM205 TMEM245 TMEM256 TMEM258 TMEM35A TMEM63B TMEM87A TMEM87B TMEM97 TMPPE TMT1A TMT1B TMUB1 TMUB2 TNC TNFAIP2 TNFAIP8 TNFSF13 TNFSF4 TNS1 TNS2 TNXB TOM1L2 TOMM22 TOMM34 TOMM40 TONSL TOP1 TOP2A TOR1A TP53 TPBG TPCN1 TPX2 TRABD TRAFD1 TRAP1 TRAPPC1 TRAPPC6B TRIM16 TRIM2 TRIM29 TRIM44 TRIM59 TRIM65 TRIP13 TRMT10C TRMT112 TRMU TRPS1 TRPT1 TSC1 TSLIG3C TTC28 TTC38 TTC4 TTF2 TUBA3E TUBB2A TUBB2B TUBB3 TXLNG TXNDC11 TYMP TYMS UBAP1 UBAP2L UBASH3B UBE2A UBE2C UBE2D1 UBE2F UBE2H UBE2S UBFD1 UBQLN1 UBR7 UCHL5 UFM1 UGDH UHRF1 UHRF2 UNC119B UNC13D UPK3BL1 UPP1 UQCC1 UQCR10 UQCR11 UROS USP13 USP40 UST UTP14A UTP25 UTP6 UXS1 VAMP4 VAMP5 VAT1 VAV2 VCAM1 VIT VKORC1 VMA22 VPS26C VPS37B VPS45 VTCN1 WARS1 WAS WASF2 WBP2 WDHD1 WDR19 WDR24 WDR35 WDR4 WDR44 WDR54 WFS1 WIPF2 WNT7A XDH XPC XPO6 XTBD1 YBX1 YME1L1 YRDC YTHDC1 YTHDF1 YWHAH YWHAZ ZBTB20 ZC3H12C ZC3H15 ZC3H8 ZC3HAV1L ZCCHC17 ZDHHC17 ZDHHC5 ZGPAT ZMAT2 ZNF207 ZNF512 ZNF512B ZNF579 ZNF592 ZNRD2 ZSCAN18 ZYX
Column: Table7.xlsx-node-Unnamed_1

Paper: PMC13590318
